Paper: PMC4719005
Gene lists read by software from the paper's tables and supplementary files (Rummagene). Names were converted to human gene symbols, whatever the organism studied; row order is not kept.

Column: main.nxml--Gene_Symbol
Caption: is differentially upregulated upon treatment with BV6 in vector control compared to IκBα-SR-overexpressing cells (**Table 1**)  Top Five BV6-Induced GenesCCL2VCAM1BIRC3CCL5IRAK2
Genes (5): BIRC3, CCL2, CCL5, IRAK2, VCAM1
